Paper: PMC3178534
Source: Rummagene, which extracts columns of genes from supplementary tables. Genes are given as human symbols even where the study used another organism, and not in the table's order.

Column: pone.0024508.s003.xls-Foglio2-GENE; pone.0024508.s001.xls-Foglio2-GENE
Caption: adherent, except for a nucleotide difference in the first intron - exon 2a boundary (**Figure S3**)  Splice consensus sequences comparison between RCAN3AS isoforms in Homo sapiens. RCAN3AS gene isoforms are on opposite strand compared to RCAN3 gene. Here relative genomic sequences are reported in 5′-3′ direction. CAGGTRAGT: splice donor consensus sequence; R = purine A/G. YAGN: splice acceptor consensus sequence; Y = pyrimidine C/T; N = all nucleotides. In bold black: splicing donor nucleotides identity with consensus sequence. In bold white: splicing acceptor nucleotides identity with consensus sequence. Double underlined: exon 2 splice acceptor sequence. Single underlined: exon 2a splice acceptor sequence. In bold grey: splicing donor or acceptor nucleotides without identity with consensus sequence.(XLS)  Click here for additional data file
Genes (23): ABCG8, ACHE, CACNA1C, CD79B, CYP17A1, CYP1A1, CYYR1, G6PD, GHRH, GNGT1, HAP1, HR, HSD17B1, HSPG2, IGF1R, MST1R, MYC, OBSCN, PDYN, PKD1, SCG5, SFTPA2, TGFA
